Paper: PMC11762851
Source: Rummagene, which extracts columns of genes from supplementary tables. Genes are given as human symbols even where the study used another organism, and not in the table's order.

Column: 12964_2025_Article_2044.nxml-Table_1-Gene
Genes (15): MT-ND3, MT-ND6, MT-ND1, DDIT3, CDKN2A, NDUFS1, MT-ND4, MT-ND2, C2, MT-ATP6, MT-ND4L, MT-ND5, CCND1, ATF4, CDKN1A

Column: 12964_2025_Article_2044.nxml-Table_2-Gene
Genes (5): CEBPA, IDH1, WT1, NRAS, PTPN11
